Paper: PMC7296170
Source: Rummagene, which extracts columns of genes from supplementary tables. Genes are given as human symbols even where the study used another organism, and not in the table's order.

Column: Table_1.xlsx-Table_S1-Table_S1_Gene_Primer_Sequence
Caption: (Invitrogen) master mix according to the manufacturer’s instructions. The primer list is shown in **Supplementary Table S1**  Click here for additional data file
Genes (5): CCR8, CCR7, CX3CR1, SELL, CCR2
